Paper: PMC6079561
Gene lists read by software from the paper's tables and supplementary files (Rummagene). Names were converted to human gene symbols, whatever the organism studied; row order is not kept.

Column: main.nxml--Gene_name
Caption: upregulated. 50 most upregulated and 50 most downregulated genes are summarized in Table 4, **Table 5**  The 50 Most Downregulated mRNAs in High PARP and Platinum Sensitive OC Patient Samples in Comparison to Low PARP and Platinum Resistant SamplesEFEMP1FAPTMOD1BNC1ENST00000453673ENST00000411475SCRG1PTGFRPOSTNENST00000390237BF175071GUCY1A3ENST00000390628CXCL13ACKR4IGLL5AREGA_33_P3251412FYB1CD38ENST00000468879ENST00000390252JCHAINENST00000390547MEDAGCNR1PRRX1NR4A3CH25HAB363267ENST00000426099CCL18THBS2ENST00000410078BCHEATP6V1DENST00000390323CCR2ENST00000479981CASTASPNHBBENST00000390247SULF1EPYCFGFBP1LRRC15DOCK11OOEPROR2
Genes (36): B4GALNT4, COL22A1, COL2A1, COLEC11, CRYGC, CRYGD, DEPTOR, DLK1, ELAPOR1, ENPP6, ESM1, FOXL2NB, GABRG3, GJB7, GMNC, GREB1, HS6ST2, IGF1R, LCE1E, LGSN, MCTS2, MYCN, NSG1, NTS, PLCXD3, PLEKHG4B, PRAME, PROM1, PTCH2, SLC35F3, STAR, STC2, TNNC1, TRABD2A, TSPAN8, ZNF556

Column: main.nxml--Gene_Name
Genes (35): ACKR4, AREG, ASPN, ATP6V1D, BCHE, BNC1, CAST, CCL18, CCR2, CD38, CH25H, CNR1, CXCL13, DOCK11, EFEMP1, EPYC, FAP, FGFBP1, FYB1, GUCY1A1, HBB, IGLL5, JCHAIN, LRRC15, MEDAG, NR4A3, OOEP, POSTN, PRRX1, PTGFR, ROR2, SCRG1, SULF1, THBS2, TMOD1
